Paper: PMC5989391
Gene lists read by software from the paper's tables and supplementary files (Rummagene). Names were converted to human gene symbols, whatever the organism studied; row order is not kept.

Column: 13059_2018_1442_MOESM4_ESM.xlsx-Sheet1-gene
Caption: essential for tumorigenesis by differential expression test and MRA (see “Methods,” Figs. 3a and **4**)  Table S3. sgRNA-primer of DRE tested. (XLSX 11 kb)
Genes (17): BIRC5, CBFA2T3, CDCA5, CDT1, CLDN7, FGFR1, HDAC11, KLF9, LLGL2, MEN1, MLEC, NDRG1, SLC16A3, SOX9, TK1, TKT, WNT5B

Column: 13059_2018_1442_MOESM6_ESM.xlsx-Sheet1-DRE_target_gene; 13059_2018_1442_MOESM6_ESM.xlsx-Sheet1-TF_binding_on_DRE
Caption: oncogenic TFs play a pivotal role in regulating and maintaining tumor cellular identity [25, 2**6**]  Table S5. Interconnected loops in core regulatory circuits. (XLSX 40 kb)
Genes (30): AHRR, DNMT1, EBF1, EGR1, ETS1, GLIS2, HIC1, IRF1, IRF4, KLF15, KLF7, LMO2, MAZ, NR2F2, NR2F6, NR3C1, POU2F2, RARA, SP8, SPI1, SREBF1, TCF3, TFAP2A, TP73, VDR, WT1, ZBTB7B, ZIC1, ZIC2, ZNF423
